Source: Rummagene, which extracts columns of genes from supplementary tables. Genes are given as human symbols even where the study used another organism, and not in the table's order.

Genes (14): ADGRB3 ALDH1A2 APOA5 BUD13 CETP CTNNA3 GCKR KSR2 LIPC LPL MBNL1 MTNR1B RALYL ZPR1
Column: fgene-13-810152.nxml--Race_and_ethnicity
Caption: identified a series of tag SNPs associated with components of MetS with genomic data (**Table 1**)  SNPs associated with MetS&MetS components from recent GWAS studies in different races and ethnicitiesEuropean ancestryCETPAPOA5ZNF259BUD13European ancestry (Finnish population)African ancestryCTNNA3RALYLKSR2MBNL1BAI3EDEM1-GRM7LPLEastern Asian ancestry (Han ethnicity)rs671(ALDH2)---BMI, WHR, SBP and TG in alcohol drinkersrs445925---LDL-Crs180326 (BUD13)---TGEastern Asian ancestry (Korean ethnicity)GCKRC2orF16ZPR1ALDH1A2LIPCHERPUD1, CETPMTNR1B

Paper: PMC9095427
